Paper: PMC11497054
Gene lists read by software from the paper's tables and supplementary files (Rummagene). Names were converted to human gene symbols, whatever the organism studied; row order is not kept.

Column: ADVS-11-2405182-s001.docx-2-Cluster
Genes (8): C12orf57, C2, C3, C4A, C5, C6, C7, C9

Column: ADVS-11-2405182-s001.docx-3-Cytokines
Genes (21): CALCA, CCL17, CCL2, CCL5, CSF1, CXCL13, CXCL9, ICAM1, IL10, IL13, IL15, IL17A, IL2, IL3, IL4, IL5, IL6, IL7, PF4, TIMP1, TNFSF8
